Paper: PMC9893524
Gene lists read by software from the paper's tables and supplementary files (Rummagene). Names were converted to human gene symbols, whatever the organism studied; row order is not kept.

Column: DM2023-8295113.nxml--Gene_symbol
Caption: significant association was found in the analysis of DSS. We conducted Tables 2 and **3**  Cox regression for hub genes associated with disease specific survival of TCGA dataHR (95% CI)∗MDM4BRD2CREB1BECN1PRKCALAMP2GABARAPL1CDCA3GJA1SCP2CDKN2ATP63MIB2CAV1GABARAPL2EGR1ELOVL5LIG3EZH2
Genes (19): EZH2 MDM4 GABARAPL1 LIG3 ELOVL5 SCP2 CAV1 PRKCA CREB1 TP63 LAMP2 CDCA3 CDKN2A GABARAPL2 BECN1 EGR1 MIB2 BRD2 GJA1
